Gene lists read by software from the paper's tables and supplementary files (Rummagene). Names were converted to human gene symbols, whatever the organism studied; row order is not kept.

Genes (5): RLN2 HMX1 H1-0 ZNF107 HSPB8
Column: 11030_2024_Article_11098.nxml-Table_2-Activity

Paper: PMC12638418
